Gene lists read by software from the paper's tables and supplementary files (Rummagene). Names were converted to human gene symbols, whatever the organism studied; row order is not kept.

Genes (5): AGRN, S100A8, GLRX, S100A9, STAT3
Column: supp_gad.262642.115_Supplemental_References.docx-1-Gene_name
Caption: Supplemental Material

Genes (6): STAT3, GLRX, S100A9, AGRN, SOCS3, S100A8
Column: supp_gad.262642.115_Supplemental_References.docx-2-GAPDH
Caption: Supplemental Material

Paper: PMC4536311
